Paper: PMC4899006
Source: Rummagene, which extracts columns of genes from supplementary tables. Genes are given as human symbols even where the study used another organism, and not in the table's order.

Column: ijmm-38-01-0161.nxml--Gene
Caption: CA, USA according to the manufacturers' instructions. The primer pairs used are listed in **Table I**  Sequences of rabbit primers used for comparative RT-qPCRA20ASK1IκBαXIAPGADD45βMnSODc-FLIPRIPK3TNF-αβ-actinHMGB1MALT1GAPDH
Genes (8): GAPDH RIPK3 TNFAIP3 CFLAR MAP3K5 MALT1 HMGB1 XIAP
